Source: Rummagene, which extracts columns of genes from supplementary tables. Genes are given as human symbols even where the study used another organism, and not in the table's order.

Genes (5): STAT3, MDM2, BTK, CRBN, AR
Column: MCO2-6-e70258.nxml-TABLE_1-POI

Paper: PMC12188103
